Paper: PMC13681660
Gene lists read by software from the paper's tables and supplementary files (Rummagene). Names were converted to human gene symbols, whatever the organism studied; row order is not kept.

Column: mmc3.xlsx-TF_target4cytoscpe_ORSs-Table_S2_Target_genes_of_activator_protein_1_AP-1_transcription_factor_complex_in_bulge_ORS_mitotic_and_ORS_cells; mmc4.xlsx-TF_target4cytoscpe_IFEs-Table_S3_Target_genes_of_activator_protein_1_AP-1_transcription_factor_complex_in_IFE_mitotic_IFE_basal_IFE_spinous_and_IFE_granular_cells
Genes (6): TF, FOSB, JUNB, JUN, FOS, JUND

Column: mmc3.xlsx-TF_target4cytoscpe_ORSs-Unnamed_1
Genes (41): HLA-C, MYC, RHOB, JUND, HSPA1A, ZFP36L2, EIF4A2, DDIT4, DUSP1, B2M, ZFP36L1, BTG2, SLC38A2, HSP90AA1, KLF9, NR4A1, ARL4A, PMAIP1, ZFP36, EGR1, MCL1, HLA-B, UBC, ID1, TIPARP, DSC3, JUNB, HSPA8, FOS, HSPA1B, CEBPD, DNAJA1, FOSB, NFKBIA, JUN, DNAJB1, ATF3, KLF6, TXNIP, PPP1R15A, SOCS3

Column: mmc4.xlsx-TF_target4cytoscpe_IFEs-Unnamed_1
Genes (53): DUSP1, FOS, EIF1, KRT1, BTG1, PPTC7, MYC, ADRB2, CA12, FBXW7, ZFP36L1, LONRF1, NFE2L2, NR4A1, ITPRIP, ZFP36, TIPARP, NFKBIA, TAP1, ARL4A, BTG2, MAFB, DNAJB1, DDIT4, JUNB, SOCS3, FOSB, MCL1, UBC, EGR1, PPP1R15A, BRD2, ALDH3A2, ATF3, HES1, FOSL1, HSPA1B, JUND, KLF2, NRARP, CSRNP1, NFKBIZ, KLF4, JUN, RHOB, NOP53, CEBPD, EIF4A2, NAB1, HLA-B, DSC3, HSPA1A, PNRC1

Column: mmc7.xls-Statistical_results_of_Fig6_7-Unnamed_2
Genes (6): FOS, ATF3, HES1, KLF6, JUN, DCT
